Gene lists read by software from the paper's tables and supplementary files (Rummagene). Names were converted to human gene symbols, whatever the organism studied; row order is not kept.

Genes (672): TSC22D3, CISH, APTX, REPS1, METRN, HVCN1, FOSB, WARS1, RSAD2, ADGRG1, IRF7, ATP2A2, ANKRD13D, LYZ, CDK1, TNFSF10, TPRG1L, HSD17B11, ADAM8, CEMIP2, TUBB, SP100, KLRC3, PAQR4, SLC15A4, H3C8, SAMD9L, GADD45B, PPP2R2D, MYO9B, SSBP4, ARHGAP45, E2F1, MBD2, PPP2R5A, MAML1, GPR65, PPP2R5C, ADNP, SNRNP25, CDC20, MIDN, LRP10, PCBP2, FAM53B, RNF126, SAMD9, TMBIM4, PDE4D, TCF25, MYBL2, RBM8A, RALGAPA1, NRROS, HERC5, TAF7, TLE5, NR3C1, ACTR3, MID1IP1, HMG20B, UBE2S, TXNL4A, CDK17, PTMS, MRPL17, CREBBP, AKR1C3, TSPYL1, FEN1, CDT1, TNFAIP3, LGALS1, RMI1, RBBP6, ETS1, DLGAP5, ECHDC1, DNM2, IFI16, MKNK2, BRD4, TMEM238, KAT6B, BARD1, ISG20, MFSD12, FOS, MZT2B, GBP3, PDXP, APOBEC3B, ITPR2, EIF2S1, IRAK1, ALOX5AP, MAZ, B4GALT1, COPS9, PNRC1, FANCF, EEF2, MT1E, CD8A, AHCYL1, GZMK, PALM2AKAP2, HLA-DRA, IFIT2, RAP2C, CDK13, KDELR2, CBX4, RSRP1, ZBTB7A, ARHGAP9, IFITM1, CDV3, ZNF414, URI1, SSU72, NOP56, NCAPG, CD8B, IER2, MAP3K2, PSMB9, IDS, SKIL, TMC8, GIMAP5, RABL6, SBK1, NDUFB1, EIF1B, GIMAP2, PHC2, NIN, IFI35, GIMAP6, EIF2AK1, PPP1R15A, IRF9, TOP2A, NPAT, ATAD2, CCNB2, GLRX, EXOC3, CDKN3, PPP2R3B, CCDC28B, PRDM4, MT-CO1, RYK, DGKZ, HRAS, PPP3CC, SEPTIN9, HP1BP3, EIF2AK2, ARHGEF3, RPL3, IFIT3, LBR, RPS20, LIME1, CUL3, ELMO1, SYT5, STK25, BTBD2, H4C6, POLD4, PDE7A, AKT1, DRAP1, CTSC, S100A8, TTI1, ADAP1, FASLG, EMP3, COX17, PDIA3, RAPGEF1, ZC3H13, USP25, FAM117A, RB1, LENG8, CLPTM1L, SPTBN1, GBP1, IFNAR2, ASCL2, CCNH, CXCR4, GIPC1, TGFB1, AUTS2, SRXN1, MXD4, H2AC11, GBP4, ARL4C, TNFSF14, B4GALT5, EPSTI1, STAT1, PPP1R35, CHTF18, SRM, RANBP9, DDX6, CKS2, CHST2, CD81, EID2, RBM38, HSP90AB1, KMT2A, AHNAK, STK24, GRK2, BCL7C, KIAA2013, SACM1L, XCL2, FKBP8, ITPKB, SH3GLB2, IFITM2, NFKBIA, ASXL1, EXOSC6, MAPRE2, SP110, EIF2S3, DIAPH1, VAMP2, KLF10, HLA-DPB1, TMEM250, ZFP36L2, OAS1, POLR2L, ERCC3, PLAC8, EIF1, RRP36, WIPF1, RNF139, ZFP36, NFIL3, BTG1, ERN1, KLRC2, DEF6, CNPY2, RUNX1, IVNS1ABP, STRAP, H1-3, DDIT4, CTDSP1, CMPK1, ORAI3, UBA3, CITED2, GBP5, PKN1, ADI1, MEA1, CCDC88C, PPP1R14B, CRLF3, SUZ12, MTHFS, NENF, POLE4, ORAI1, ZC3H15, EIF3B, MXRA7, P2RY8, GTPBP6, PDCD7, XBP1, HSPD1, LYN, REPIN1, NRIP1, PCBP1, TSR3, DAZAP1, SEMA4D, ARL8A, MT-ATP6, KNL1, MAP3K8, IFIT1, NR4A2, PNPLA2, ITPRIP, GNAI2, ARIH1, NFKBIB, CD38, NOP10, CCM2, YPEL3, CSK, PSMB2, ABRACL, ARHGEF1, DBNDD2, FAF1, ABHD17A, BCL2L1, ZEB2, TESK1, H2AC12, UBXN11, DUSP2, MYBL1, BTBD6, RNPEPL1, CDKN2D, SRRM2, STIP1, SFT2D1, CCND3, HDGFL3, DTX3L, VAV3, FOSL2, SRSF9, REL, RTP4, TXNDC5, PIP4K2A, HNRNPD, TLN1, CIRBP, UBE2D2, MRPL51, SAP30L, CAPNS1, IFI6, COTL1, MYL12A, S100A9, ITM2A, PTP4A2, UBE2R2, HDGF, CX3CR1, UHRF1, CALCOCO1, TRIM28, TXK, E2F8, EIF4A1, SLC25A28, YRDC, METRNL, RNF34, LLGL2, RAC1, GCH1, IL32, JCHAIN, CCDC92, CKLF, BRD10, RPS6KA3, TRIOBP, ODC1, CCL5, TFDP1, IGF2R, MGAT4B, TXNDC9, TMEM123, CSNK1G2, STIM1, RIPOR2, PNISR, H2AC14, FBXW5, NME4, SH3BP5, MRPL54, TPM4, HES6, TUBB4B, FAM111B, GTF3C1, PACS1, UBN1, PXMP2, H1-4, DDX5, TNFRSF1B, SAMD1, C11orf98, FAM107B, CD3E, NELFB, S100A11, TMEM259, ARF6, CCL4, STAG1, DYNLL1, SMCO4, PRKCB, MT-ND1, EMD, FYN, TAP1, SMIM12, HNRNPDL, CCNT1, PITPNA, SYNGR1, BRI3, MFF, STARD7, SRSF3, SLA, ESYT2, ERAP2, ESCO2, TSTD1, EFTUD2, GNB1, STUB1, CDC34, RASGRP1, GSTM1, TIGIT, MAP1LC3B, MRPL57, RNF187, PLSCR1, TUBA1C, LAIR2, POM121, CD48, FCER1G, SSR3, SNRPE, WRNIP1, TIMP1, MRGBP, DYNLT1, SIPA1, RPL41, BRD7, GNG2, DUS1L, ANKRD44, EHBP1L1, HMMR, EXOSC3, EFHD2, TRABD, SLA2, TES, PHACTR2, UBE2M, PURA, GSK3A, TYMS, PSMB10, CEP78, PGAP6, NFATC2, SPINDOC, GNB2, PAIP2, MBD3, SPCS2, RHOF, RAB11FIP1, SMARCA2, RNF125, TAGAP, FMNL1, TIPE2, DUSP12, SELL, PARP14, ATXN2L, BNIP3L, HLA-DPA1, JUND, DNAJC21, ARHGAP10, APOL6, CORO7, FGFBP2, CD79B, NDUFC1, HSPA8, N4BP2, LPCAT1, CHD4, PPP6R1, HNRNPUL2, HLA-DRB1, TRIM33, COL6A2, RIN3, LGALS9C, MT-CO3, RPN1, ANKRD11, TEDC1, ZNF292, TRAPPC10, SUN2, PTPRJ, KLF3, POLR2B, GIMAP7, HECA, CENPU, FLNA, TUBA4A, NDUFA3, PITPNC1, LFNG, LCP2, H1-10, JUN, KLF2, THAP11, DUSP1, SLC38A10, UBALD2, IFITM3, FBXL6, NFKB1, LRCH4, PARP9, CMPK2, MFNG, BORCS7, PARP8, PSMB8, ADRB2, ABLIM1, ISG15, ANXA2, SRSF5, MAP4K4, CARS2, AUP1, CTBP2, SF1, XCL1, BOD1L1, SMAP2, DGAT1, RNF166, PTOV1, STK39, QKI, MAPKAPK2, TBC1D10B, GLCCI1, PSME4, GLRX5, PDIA4, HIPK1, SLC75A1, NSMCE3, CCNY, CTBP1, KLF6, TMEM97, IRF1, CHD3, CCL4L2, CDK19, JUNB, CD69, PDS5A, DGKQ, CARD16, CD244, GINS2, STING1, LMNB2, SLC2A4RG, FYB1, MAP2K2, H3C7, WNK1, IER5, ECI1, PSME2, MFAP1, PLCL2, UBE2T, SSBP3, BHLHE40, IFI30, MX1, CREM, AURKA, NHERF1, H1-2, UBE2L6, DHFR, SNRNP35, BST2, PDLIM2, UBE2C, CD53, SNRPG, KLRD1, TNFSF12, VEGFB, GNAS, TRIM69, HCFC1, OSBP, CDK2AP1, BIRC6, TRIM8, PABPN1, SET, LSM6, ALYREF, PYHIN1, H1-5, LAP3, EIF4E3, CSRNP1, IFI27L2, NUP210, GNG5, PRMT2, FADD, CD74, KLRC1, ABI3, GRK6, IFI44L, CYP4V2, RBPMS2, NR1D2, KLF13, IKBIP, H4C3, IFI44, RNASEH2C, H2AC20, PREX1, WAC, RAVER1, STOM, LITAF, HNRNPL, TAF10, FBXO6, LY6E, COPA
Column: CTM2-15-e70552-s001.xlsx-NK_c05_MKI67-Unnamed_0

Genes (946): IVNS1ABP, REEP5, CPVL, JUNB, CCDC88A, ANP32B, MYO1F, ZNG1A, ARLN, KLF4, KRTCAP2, MARCO, CCL3L1, KDM3B, PECAM1, HOMER3, PDIA3, GNB2, NAGK, MT-CO1, CD74, UBL5, CNDP2, ATP5MF, NFKB2, CYP1B1, NEDD8, ICAM2, MSRB2, CD63, NRBF2, ITM2B, SLFN5, C3AR1, PARP14, EIF2AK2, MCL1, TRAPPC5, PABPC4, CMPK2, SLC43A2, KCNAB2, SQSTM1, ARL4A, RPSA, MED13L, RAB11B, HNRNPL, FBXO6, MSL1, RCSD1, RBBP6, ZNG1B, CD2AP, SIAH2, QKI, DUS1L, AKNA, CDC34, NAIP, PREX1, S100A4, HNRNPUL1, RPS16, CD4, PRDX1, GBP5, TFDP1, TIFA, CRIP1, UBXN11, ERAP2, NEXN, MYL6, CDKN2D, AHNAK, ATP6V1B2, CHCHD7, CD300E, MESD, SNX6, ARF6, GBP3, PRMT2IP, MX1, SRI, COX7A2, RAB8A, PPP2R5A, TLN1, SRM, CORO7, CCDC69, EREG, TM9SF2, S100A11, BTG2, DGAT1, GRK6, SOD2, NXF1, TMEM219, SRSF6, METRNL, SNX18, FYN, ATG3, ST3GAL1, COX8A, ANKRD11, EEF2, PSMB8, CXCL8, SSU72, MYOF, VAMP5, TUBB, CYTIP, CEBPB, OST4, LRCH4, CTDSP1, HOOK2, EFHD2, MRPL52, FAM120A, TCP11L2, DEK, ARHGAP26, HSPA1B, TMEM170B, TRIM22, TOB1, CD44, BLVRA, HEBP2, RPL23A, RPL7, NAA38, CLEC12A, MT-ND6, OXA1L, GNG5, RAB21, SRRM2, TXNDC17, PLCL2, TGFB1, G0S2, IFI6, ARHGEF1, PLCB1, GRK2, NCF1, PNISR, THEMIS2, HNRNPA0, DUSP2, UBE2M, ATG2A, DAD1, SPCS3, KMT2A, FMNL1, BST2, GSK3A, HERC5, RPL22L1, RPL21, DDX60, DUSP1, CCL3, IFITM1, SMARCD3, C12orf57, ATP5ME, ETV6, ARRDC2, NFE2, PDIA6, LGALS2, HNRNPUL2, TPM3, APOL6, TNFAIP3, IRF7, CNIH4, DTX3L, AKIRIN2, TAP1, ALOX5AP, P2RY13, CXCR4, EGR1, LYN, NMI, PARP9, HLA-DRB1, BEST1, POU2F2, EIF3D, PSTPIP2, NICOL1, ALYREF, LSM6, RBX1, VAMP2, ATF5, CCL2, ZFP36L1, NKG7, FRAT1, ACTG1, SCIMP, MGAT4B, CD36, KDM2A, BRD7, RHOQ, BRI3, CARD19, EIF2S3, NCOR2, RPS4X, VAPA, CST3, NCOA4, IFI44L, TOM1, PCF11, SRP14, SOX4, AIM2, RETN, FGD2, ZNF385A, LPAR6, RPL4, LGALS3BP, PELI1, SERPINA1, PYCARD, OAF, OASL, TREM1, PLAAT4, TUBA1A, SP100, RHOB, EIF3E, SRSF5, CARD16, EVA1B, DDT, COX5B, PTEN, ADAP1, IFI30, TMEM208, CACYBP, PLAUR, TNFRSF1B, KIAA0040, ARHGAP4, RAB8B, CHORDC1, PFN1, HNRNPDL, SRSF9, NT5C3A, GPN3, GBP2, CSRNP1, IFI35, DEFB1, OAS1, IGBP1, LAPTM5, IRF2BP2, PTP4A2, PSMB9, EEF1A1, UQCR11, WSB1, IFI44, SLC66A2, HSPA6, GSTK1, CSNK1G2, STK24, IRF2, TMBIM6, GIMAP8, IFIT2, EIF3F, ANKRD28, MZT2B, CCNL1, CMC2, PSMB10, H1-10, NLRP1, TMSB10, IL10RA, ANPEP, RNF166, ASAH1, RARA, GBP1, SSR4, NUB1, FNIP1, SOS2, NFIL3, TENT5A, FPR2, KDM6B, PRKACA, NFKB1, AKAP17A, PID1, IQGAP1, ANXA5, RPS3A, RSAD2, ALDH1A1, CALHM6, HIPK1, CFD, IFIT1, TYMP, ADISSP, PPBP, ATP6V1G1, DNAJA1, GIMAP5, MT-ND1, CPNE2, EIF4A1, GABARAP, HLA-A, RPS2, PHACTR1, HNRNPD, TLE3, DDX60L, SLFN12, APOBEC3A, MCEMP1, PLBD1, CDA, CRTAP, HSP90B1, LEPROTL1, IFNGR2, CHP1, ATP6V0E1, TMEM259, TMEM107, CALR, DECR1, VCAN, RPS26, CXCL16, URI1, ELOB, HLA-B, FOS, CXCL10, FAM107B, NCF2, ATG16L2, ZYX, TNFSF10, PSME2, ANKRD22, RNF169, OTUD1, TRAPPC10, IRF1, CHMP5, PARP8, POLR2L, ERH, DMXL2, IFITM3, MT-CO2, ASGR2, RPL6, HSPD1, DNAJC15, CELF1, VNN2, PRR13, FCGR3A, CASP4, TNIP1, BLOC1S1, LENG8, TMEM60, SUZ12, CSNK2A2, BCL7C, SYNGR2, RNPEPL1, PABPC1, OGFRL1, AKAP8L, TMA7, RAB32, ABI3, ULK1, PPM1K, CDC42EP2, RRAS, RGS2, MRPS18C, ZNF787, BCLAF1, NDUFS6, GIMAP6, CHMP4B, CAPG, SAMD4A, MXI1, NBEAL2, TAF10, FTH1, RPL28, SRPK2, FOXP1, LMO2, RPS6, MAPK1, TMEM179B, TIMP2, MKNK2, HSPH1, ATOX1, COX17, TNFSF12, HSPA1A, RAB5IF, SELL, INPP5D, CCR2, CUL3, NDUFA1, RBM3, PIK3R5, INTS6, CTSL, PSME1, KLF13, PDE4B, SF3B1, ARRB2, RPS5, HCAR3, S100A8, PGP, PRAM1, H3-3B, SLC11A1, SLCO3A1, PPP1R14B, NDUFAB1, MYL12A, IRS2, RASSF2, NRGN, ANKRD13D, DDX3X, CCNY, NR4A1, PLCB2, GCH1, LITAF, IGSF6, ROGDI, EHBP1L1, HSPB1, MBD2, ARL4C, RPL15, PICALM, PCBP1, ICAM3, TLR7, PCMT1, SORT1, TRIB1, FCER1G, MXD4, PIM3, RNASEH2C, RIGI, ZNFX1, MOB1A, CAPNS1, EIF3L, GM2A, NAMPT, RPL7A, SAT1, DGKZ, MAP3K1, AIF1, HNRNPA1, RIPOR2, VIM, CIMAP1B, IDS, HLA-DPB1, BRD2, FGL2, RAP2B, CSF3R, APOL3, RRP12, STK17B, SAMD9L, FLNA, CITED4, ATF3, PSMB3, XRN1, SEC61B, ARPC5, PML, GLRX5, SLC25A6, RXRA, PNRC1, COX6A1, ASXL1, CDKN1A, MTHFD2, IFI27L2, HDGF, SLC25A5, EIF4B, SAP30, MAP2K3, CD40, XAF1, CASP1, RABAC1, GTPBP6, GIMAP4, RTCB, FKBP5, CCDC88B, PLXDC2, UBE2R2, GPCPD1, SSBP4, RSL24D1, GIMAP7, ZMIZ1, MAP3K3, ADGRE5, COA3, JPT1, SIGLEC1, FBRS, LY6E, MS4A6A, PDS5A, SOCS3, SRSF2, EPN1, ATXN2L, EML4, FOSL2, METTL9, YBX3, SNRPG, IFITM2, POLE4, CDV3, EMILIN2, ISG20, CUL1, BCL3, IPMK, ATP6V0B, GPI, PSMA2, PLEKHO1, RNF213, PSMB2, CALM1, GLUL, NDUFC1, SULT1A1, FOXO3, RIN3, DYNLT1, ATP5F1E, NFKBIZ, RPL26, IER5, EIF1, PADI4, HK3, RNASEK, SERPING1, SSB, WNK1, IL1RN, CBX4, FOLR3, ABHD17A, HLA-DQA1, MID1IP1, NDUFA3, JAK2, ARAP1, ATP5PD, HSPE1, ARHGAP45, STAT1, CYBA, SF1, ITGAM, MEGF9, PTPN18, ADD1, GNAI2, FPR1, H2AJ, PSMA4, RELB, GNAS, RPLP0, TAP2, TMOD3, LIMD2, CEBPA, SULF2, TTC7A, CTSD, SELENOW, PLK3, NLRP12, RPL13, AGFG1, PPIB, HSP90AB1, COX7B, MRPL41, AMPD2, AHR, DDX5, NFKBIA, HLA-DPA1, BASP1, GPBAR1, TMSB4X, NR4A2, TLE5, MNDA, MT-ND3, MAP3K2, CTNNB1, ATF4, NIN, PHF11, ZSWIM6, VPS29, PPP1R15B, JUN, TOP1, PSENEN, CGAS, CIRBP, MAP2K2, PLSCR1, CLIC1, S100A6, SP110, FCAR, POMP, STAT2, ARHGAP9, TSC22D3, IFIH1, AFF4, PPP2R2D, NDUFA11, NPM1, MAP4K4, TPCN1, CCNI, UBAC1, MYL12B, NOP53, WTAP, AKT1, IL1B, GLRX, SAMD9, DRC8, ACTR2, CITED2, PER1, EP300, PLAC8, JUND, SF3A1, RPL17, RGS14, SLC2A3, MARK2, FUOM, SLAMF7, ITGA4, EPSTI1, TPT1, CYBB, CD53, TRAFD1, JDP2, SORL1, EIF4E3, GABARAPL1, MAP7D1, MYADM, C11orf98, TMEM127, BCL2A1, GTF2B, DAZAP2, PITPNA, HSBP1, EEF1G, EMP3, CMPK1, KANSL1, SLC38A2, UBE2F, TPP1, LMNB1, TRANK1, RTP4, SMCHD1, AGO4, TRIM28, IER2, CD83, PSMA7, HSP90AA1, KIF13A, SCARB2, TFEC, PHC2, HNRNPA2B1, DRAP1, ISG15, HIF1A, CBR1, RPL3, H1-4, HBEGF, IFI16, EIF4A2, WARS1, GBP4, ARL8A, RPL5, GNG10, HNRNPH1, UQCR10, YPEL3, ARIH1, NDUFC2, MXD1, TOMM20, RABGAP1L, TACC3, STOM, FLOT2, SLC31A2, UBE2L6, NPC2, SKIL, YME1L1, DYNLL1, GSDMD, TUBB4B, GAB2, RPL10A, IER3, NBPF26, WDR74, OAS2, MT-CO3, DNM2, NDUFB1, GSTO1, PRKCB, ATP5PF, SIPA1, RCOR1, RASGRP4, KIAA2013, ARHGEF40, TMEM176A, LRP1, EMB, NDUFB3, CD52, EEF1B2, PNN, SHTN1, NHERF1, RELL1, SPATS2L, PABPN1, EIF3B, NDUFB2, INPPL1, CKLF, ID2, OAS3, ALDH2, BOD1L1, RACK1, HSPA8, KLF10, NAP1L1, NPEPL1, MIDN, UBALD2, TRIM8, BHLHE40, PARP12, RBM39, LYSMD2, CNN2, RPS18, FOSB, ITGAX, COX6C, SEC61G, KLF2, SMCO4, SUN2, CEBPD, PPIF, PLEKHM2, TNFSF13B, NDUFA12, ABHD5, MICOS10, LAP3, APOL1, CIAO2B, PTPN12, TMEM50A, ZFP36, DPEP2, PTOV1, ZDHHC1, PSMA5, ECI1, MTLN, CREBBP, IRAK3, YPEL5, KLF6, CD47, MYO9B, IMPDH1, TMEM59, PKN1, BRD4, ATP2B1, ATP5MK, ZFAND5, USP18, EXOSC6, ROMO1, SERF2, TUFM, RPS25, ZNF467, RNF187, ARHGAP30, SIK3, MYH9, HLA-DRB5, NDUFA13, CHURC1, ZBP1, TKT, CSDE1, UBC, TGFBI, SP140, FBXW7, MT2A, TXN, TRIOBP, BTG1, TBL1X, COTL1, TMBIM4, PTTG1IP, FCGR1A, ZFHX3, MAZ, SQOR, SP3, PPP6R1, PTCH2, PSMA3, FRAT2, RAC1, ABCA1, MX2, ETV7, C5AR1, IGFLR1, PPP1R15A, GNB1, ZFP36L2, SERTAD2, PSMA6, B2M, SGK1, RABL6, TRIM5, TRIM21, EVI2B, IFIT3, DENND5A, IFIT5, TMEM123, PTGES3, CTDSP2, ZBTB7A, SELENOH, KLF11, H4C3
Column: CTM2-15-e70552-s001.xlsx-Mono_c01_CD14_VCAN-Unnamed_0

Genes (1028): LILRA5, EEF1G, ATG16L2, PPP1R15B, SCARB2, PTBP3, ZNG1A, NAPA, NAA38, IRF2, POLR2L, TNF, SMCO4, PHC2, ELOB, LYSMD2, SUB1, NBEAL2, EEF2, GBP5, CIMAP1B, GABARAP, JDP2, JUN, PLAAT4, FOS, IFI6, SQSTM1, CDV3, S100A8, BCL7C, REEP5, AKT1, NDUFA12, PLSCR1, MICOS10, ARRDC2, ULK1, ATP5F1E, RIN3, HSPE1, PML, HOMER3, ANXA5, EEF1A1, MX2, RNASEK, H4C3, NDUFA1, CSGALNACT2, G0S2, IFIT2, MAP3K1, PLXND1, TRANK1, CCDC88A, RALB, FGL2, AIM2, H1-10, SEC61G, OAS2, CTBP1, HSP90AA1, IGBP1, BST2, RNF169, CST3, TNFSF10, CXCL8, LGALS3, ARLN, IRF9, DPEP2, UQCR10, NICOL1, RBBP6, GIMAP5, DTX3L, CLEC12A, CIAO2B, DYNLL1, FOSL2, SSB, PSMB9, EIF2A, CSDE1, MED13L, NR4A1, CLPTM1L, TRABD, ANPEP, CDC34, CDYL, PDS5A, AFF4, YPEL3, OLIG1, NR1D2, SET, EGR1, DRAP1, CD2AP, NDFIP1, EIF2AK2, SH2B3, USP12, ARHGEF1, RPL15, HNRNPD, MT-ND3, RNASET2, PRKCSH, PID1, KLF11, HOOK2, UBE2R2, IRF1, PLK3, GTF2I, PCMT1, RSAD2, ICAM3, ARAP1, HIPK1, CD74, FBRS, EPSTI1, TRIB1, HK3, CTSL, ATOX1, RABL6, IFI30, HLA-DPA1, UQCR11, MTHFD2, DGKZ, VIM, NCOR2, SSBP4, IFNGR2, THAP11, SRSF6, NFKB1, NFIL3, DRC8, TAF10, ANKRD13D, HNRNPC, TIMP2, HLA-DRB5, FOSB, SP3, PIP4K2A, PLBD1, PSMA5, ORAI1, CKLF, ZMIZ1, HCAR3, TRIM8, UBB, HSPA6, BRD2, SIPA1, NRGN, IRF7, KDM2A, SORL1, CUL1, INTS6, NRBF2, HSPA8, GTF2B, OXA1L, SLFN5, ATP2B1, RNASEH2C, MXD4, RBM3, CAB39, IFI44L, OGFRL1, RACK1, MTPN, FOXP1, SLFN12, GSTK1, CEBPD, SPCS2, LITAF, BCL2A1, PTPN18, CHMP2A, HSP90B1, ATF4, TENT5A, RPS4X, ESYT2, ISG20, CD53, IFIT5, SERPINB1, TUBB, MLXIP, FMNL1, CTNNB1, PNN, PIK3R5, CACYBP, NPC2, ARRDC4, SELENOH, SLC43A2, JAML, AHR, BID, RIGI, IER5, LAP3, GLTP, TTC7A, GIMAP4, MARK2, PBX2, RETN, NEDD8, TMEM140, SSU72, PRDX2, CNIH4, TMA7, MT-ND4, CX3CR1, ERAP2, DCAF15, TGFBI, RCOR1, ATP6V1G1, CCDC69, NFIC, IFI35, DDT, RPL13, ESRRA, URI1, MFAP1, MIDN, SRM, KDELR1, MESD, KIAA0040, ATP5PF, PTEN, GNAS, HESX1, HLA-B, RPL29, HLA-DQB1, SLC25A6, WTAP, VCAN, PKN1, RTCB, RHOQ, ALKBH7, ADD1, XRN1, FCER1G, MYD88, TM9SF3, RAB21, PSMB10, ROMO1, WSB1, DAZAP1, FUOM, YME1L1, EIF4B, SRSF5, SELENOK, CYBA, IER5L, PPP2R2A, RPSA, ZNF467, POLE4, CTSC, MAZ, LSM6, COX5B, POLR1D, JAK2, IFIT3, CD93, JUND, TNIP1, TPM3, TIFA, DDX3X, HSPD1, FOXO3, CLEC10A, CERS2, PRR13, POMP, EHBP1L1, MAP3K3, RAP2B, MBD2, PPID, BCL3, OAF, ABHD17A, TM9SF2, PSENEN, UBXN11, ARL4A, PDIA3, UBAC1, PLEKHO1, SIGLEC1, KCNJ2, RAB32, PATL2, LMNB1, LRCH4, CITED4, PICALM, PPM1K, TGFB1, PRKCB, ATP5ME, SPATS2L, STK24, SKP1, DNAJC15, ZFP36, SLC66A2, PSME1, PELI1, LY6E, DDX5, CYBB, HNRNPL, NECAP2, VCP, PSMA2, NR4A2, GBP2, MAP3K2, CRTAP, ANXA1, C1orf162, CARD16, ATP5MK, NFKBIA, SIRPA, NAP1L1, RNPEPL1, EIF1, RPL22L1, ATF5, TRAFD1, PPP1R15A, MRPL51, SELENOW, C12orf57, CTSD, RBM15B, MS4A6A, MSL1, ADISSP, AHNAK, CXCR4, RPL5, CIB1, RPS18, RALBP1, TYMP, SP110, PSME2, NEXN, RXRA, TFEC, CAT, RPLP0, ARHGAP26, GNAI2, MYL12A, MOB1A, PLXDC2, NAGK, PLEK, MAP7D1, MID1IP1, EVA1B, CMPK1, ARHGAP9, EREG, TAP2, RPS23, FBXO6, STAT2, RPL21, MSRB2, SRP14, CDK2AP1, CSF3R, FAM120A, CALHM6, SGK1, CSTB, PER1, PSMB2, TYROBP, CMC2, SLC31A2, USP18, PMVK, ZFP36L1, PRKACA, BTG2, BTG1, GBP3, ATG3, C5AR1, TMEM179B, INPPL1, PTGES3, FPR2, HERC5, MAN2C1, FAM50A, ZNF385A, IMPDH1, FRAT2, RPL6, NELFB, KIF13A, APLP2, GPN3, STAT1, GNB1, ANP32B, RPL3, IL27, PECAM1, IFI27L2, FKBP4, NCOA4, CARD19, OAS1, ZNF703, CGAS, OTUD1, EML4, APOBEC3A, PPBP, XAF1, NDUFC2, HNRNPUL1, ABI3, EIF3B, SNX6, TRIM28, TRIM22, CMPK2, SQOR, RHOB, PARP14, TUFM, ALYREF, IRF2BP2, BRD4, SRSF9, IL4I1, RTP4, TMEM60, PPP2R2D, ARHGAP4, RPL18A, PPP6R1, ARID1B, TIMM8B, SERTAD2, NAIP, CNN2, P2RY13, SAMD9L, GRK2, MAP4K4, YBX3, EIF3A, EXOSC6, ARHGEF40, NDUFB2, SP140, FCGR1A, BLVRA, C11orf98, S100A9, NME4, PLCB2, B2M, CDKN2D, WDR74, PKN2, ISG15, APOL6, EMP3, ADAP1, PSTPIP1, ATP6V0B, CCNY, COA6, BRD10, GIMAP6, ATXN2L, MYH9, NPEPL1, CD81, PLAC8, CBX4, BACC1, LMO2, SUN2, NFKBIZ, CLIC1, PRDX1, KLF10, TXNIP, HIF1A, RAB8A, H2AZ1, CDC42EP2, PSAP, SAP18, FBRSL1, GCH1, H1-4, SAMD9, DDX24, KLF4, SSR4, BAG1, ARPC2, METRNL, TMEM50A, SNX18, SF1, CEBPA, CXCL10, CCNI, KCMF1, ANKRD22, CEBPB, SKIL, ZDHHC1, TOMM20, TSC22D3, LGALS2, CORO7, ACTR3, GBP4, KLF6, AKAP17A, MT-ND1, RGS2, ZBP1, KLF13, PLCL2, NUB1, MYL6, RELB, STAC3, TLR7, MKNK2, AKNA, SLC35D2, TRIOBP, FRAT1, PNISR, UBL5, MRPS18C, CAMLG, CHMP4B, CCR1, F13A1, NUDT3, NDUFB1, HLA-DRB1, S100A11, VPS29, SLK, TMBIM6, TFEB, GPR183, SYNGR2, COX7B, VAPA, TXN, PFDN2, EVI2B, EMILIN2, TMSB10, PNRC1, ZNF787, NFE2, PTOV1, HSF1, LGALS3BP, EFHD2, IRS2, HDGF, TPT1, IFITM1, RIPOR2, POU2F2, CLEC2B, WDFY1, MRPL41, RPL10A, NFKB2, GLRX, PREX1, MARCO, PDIA6, DNM2, METTL9, NAMPT, CHMP1B, ACTG1, TOM1, EIF4A2, RPL27, TRAPPC5, PSTPIP2, PABPC1, NFKBID, ZYX, MAP2K2, TIPE2, KCNAB2, PHF11, SULT1A1, ELOC, TXNDC17, CCL3, PFN1, AP3D1, CYP1B1, IFITM3, HES4, RPS3, IFITM2, UBALD2, NDUFB3, IFIH1, MTLN, ZFP36L2, UBC, SLC25A5, LEPROTL1, UBE2F, CD300E, ARRB2, ARHGAP21, PHACTR1, RPS3A, ZBTB7A, PTCH2, SOS2, UBE2M, PCBP2, DDX60L, NLRP1, PSMA3, FBXW7, CD83, DEFB1, SOCS3, GSTO1, SRSF2, SCIMP, PTAFR, GABARAPL1, BOD1L1, TNFRSF1B, ITM2B, SECTM1, GNG5, IRAK1, PLEC, MRPL52, CD40, RAB8B, MYADM, SAP30, S100A12, NIN, MT-CO3, TNFSF12, COA3, SASH1, NPM1, GPCPD1, CD14, JPT1, LRP1, MX1, RPS9, CCDC12, HNRNPUL2, MYO1F, CASP4, ATP5MF, RPS6, KMT2A, S100A6, SLCO3A1, FCGR3A, OPTN, PSMA6, ATP6V0E1, ID2, ZNG1B, CIRBP, TMOD3, IFI16, GBP1, NHERF1, LYL1, PYCARD, TM2D3, EIF2S3, TLE5, TAP1, IER2, GSN, HNRNPDL, EIF3E, IDS, DUSP2, CRIP1, TPP1, FAM107B, CD52, ETV7, PSMA4, CSNK2A2, REPIN1, SMARCD3, BLOC1S1, NOP53, APOL3, GTPBP6, CSRNP1, ITGAM, SFPQ, ARHGAP30, ING1, IGSF6, RPL7A, MRPL27, SNRPG, OTOF, YWHAB, RABGAP1L, EIF4E3, SAMD4A, GSDMD, SDF2L1, HSPB1, MXD1, VAMP5, SIK3, ARIH1, PGP, STK17B, ZFHX3, SMCHD1, TRIM5, HSBP1, PRELID1, ATF3, TFDP1, HSPA4, RAB11FIP1, ALDH2, AGFG1, COX6A1, DNAJC21, RTN1, CDA, RPL23A, C3AR1, CBR1, MAP3K7CL, RPS19, DECR1, FLNA, NFATC2IP, QKI, MNDA, ETV6, IFIT1, NDUFA3, KDM3B, TLE3, PITPNA, ITGA4, IRAK3, PCBP1, GIMAP8, PPP1R14B, CHORDC1, NMI, DOCK8, DUSP1, HLA-A, RBIS, MCL1, SIAH2, SERF2, LAPTM5, TRIM21, RASSF4, RNF213, STIP1, MT-ND4L, ZNFX1, ANKRD11, GIMAP7, SLA, SSR3, VAMP2, ICAM2, CCNL1, SRI, GPI, EPC1, RARA, GMPR, HSPA1A, NT5C3A, COX7A2, CHMP5, MYO9B, LCP2, SPPL2A, GLRX5, RAC1, PABPC4, KDM6B, BCLAF1, RCSD1, ZSWIM6, ROGDI, TREM1, FGD2, WAC, TUBB4B, GRK6, HNRNPA1, DEK, PSMB8, DNAJA1, PTP4A2, MAP2K3, SERPINA1, TTC3, ECI1, LARP4B, RPL17, TMEM107, MZT2B, LENG8, DDIT4, EIF3L, HEBP2, MGAT4B, NCOA7, CD47, STOM, COTL1, MALT1, SP100, KLF2, GNG10, DDX60, ASXL1, MEGF9, RBM39, PDCD10, AIF1, GAS2L1, CTDNEP1, ARF6, TMEM259, SERPINB9, MS4A4A, IQGAP1, COX6C, NDUFA11, SELL, CALM1, DUS1L, TMEM123, TNFSF13B, MFSD12, TMBIM4, HNRNPA0, LFNG, IFI44, EEF1B2, LPAR6, RPS2, RPL4, SUZ12, RNF166, CXCL16, HP1BP3, HSP90AB1, TKT, CAPNS1, HBEGF, SAT1, DYNLT1, HERC6, SULF2, WNK1, CASP1, ARPC5, IGFLR1, CD63, LPCAT2, FYN, TGFBR2, NDUFS6, RAB5IF, TMEM170B, TMEM59, ARL4C, BHLHE40, OAZ1, IFI27, DAZAP2, TNFAIP3, ABRACL, TMEM176A, DENND5A, WARS1, RNF187, KIAA2013, OASL, RPL26, RRAS, PRKCD, RPL7, CSNK1G2, GPBAR1, PTPN12, ITGAX, RBX1, AMPD2, EIF3F, UBE2L6, TLN1, PARP9, TPCN1, KRTCAP2, CTDSP1, HSPH1, CCDC88B, RPS5, NCF1, SLC2A3, TRAPPC10, IL1RN, TOP1, H3-3B, NDUFAB1, PABPN1, HNRNPA2B1, ARL8A, SRRM2, GAPDH, OST4, CD4, FPR1, HSPA1B, COX17, CDKN1A, MYOF, BTF3, SF3B1, CAPG, MT2A, GSK3A, CCL3L1, S100A4, CD44, JUNB, PRMT2IP, PSMB3, UNC93B1, BRD7, CNDP2, ZNF706, HSPA5, SLAMF7, ACTR2, PARP12, LILRB4, IL2RG, BRI3, SHTN1, CFD, IL10RA, ARHGAP45, PLEKHM2, SERPING1, MYL12B, LYN, OAS3, SLC8A1
Column: CTM2-15-e70552-s001.xlsx-Mono_c02_CD14_HLA-DPB1-Unnamed_0

Genes (718): GBP4, RELT, DAZAP1, LGALS3BP, TRIM69, HNRNPA0, PTPN18, IL2RG, CMC2, ZBP1, ATXN2L, CAPG, IFITM1, EPC1, JUNB, MT-ATP6, QKI, MAZ, PLEKHO1, ARL4C, SLA, CDKN2D, S1PR4, CDKN1C, JAML, RBM3, SPI1, SLC25A5, SCIMP, IFIT3, GBP5, CYFIP2, UNC93B1, BCL7C, SRM, RALBP1, HK3, MLKL, KIAA2013, SERPING1, GNAI2, POMP, ADD1, FCER1G, ARHGEF1, CEBPA, POLR2L, UNC119, IL10RA, FOSB, TNFSF13B, CX3CR1, TRIM8, NINJ1, HSPB1, SP3, CD1D, CXCL10, SP140, ATP5PF, CDC34, ADAP1, CYBA, URI1, MAP3K2, FAM50A, PCBP1, RAPGEF1, OLIG1, MFSD12, SERF2, SP110, LYSMD2, GNB1, SLC43A2, BRD10, SP100, HP1BP3, SRRM2, PGP, LGALS2, GNAS, OST4, PRKCB, EMILIN2, CCNY, DDT, NEXN, ISG20, SIK3, PABPC1, BST2, DUSP5, IFIT1, SMAD2, TOP1, MED13L, OGFRL1, GADD45B, LY6E, PECAM1, ZNFX1, YPEL3, SSB, EXOSC6, ARL4A, ADGRE1, MBD2, TENT5A, UQCR11, SOS2, ETV7, ERAP2, CCM2, RPS18, EIF2S3, CRIP1, RHOF, SULF2, UBXN11, ESRRA, TXN, SERPINB1, KMT2A, IFIH1, PITPNA, EIF2AK2, RNF187, CD151, IFI30, TMEM176B, SEPTIN9, RNPEPL1, MX2, EIF3L, SLAMF7, ARRDC2, DYNLT1, RIGI, FOS, OAS3, STXBP2, FGD3, HSBP1, NBEAL2, ZBTB7A, LYPD2, NR4A1, CHST2, ATP5ME, SLC44A2, NAPA, MYO1F, CHMP1B, BTG1, CD83, SAMD9, WTAP, SLCO3A1, GRK2, BCL3, MSRB2, FCGR3A, TMBIM4, MAP4K4, STIP1, SMCO4, AGFG1, NR4A2, ABRACL, DAZAP2, PKN1, PSME2, PRAM1, NAP1L1, RABL6, ZNF385A, PSTPIP2, FBXW7, RPL15, CSK, MARCKSL1, NHERF1, GBP3, CTSZ, CNDP2, RAB5IF, RPS6, LFNG, RHOC, TNFRSF1B, GIMAP6, LAPTM5, GNG2, PML, PRMT2IP, AKT1, ZNG1B, IFI44, YPEL2, GNB2, FFAR2, SELL, PTP4A3, SRXN1, ADA2, RNF166, NUB1, HLA-DPB1, RAB11B, FCGR1A, FRAT2, MAP3K3, CMPK2, WSB1, COPS9, AHNAK, IL1B, NAAA, CXCL16, EEF1A1, NKG7, KLF13, CALHM6, NMI, H4C3, MNDA, TMEM259, LRRFIP1, FAM89B, RPL6, ZSWIM6, SLC66A2, POLD4, GLRX, SRSF2, LMNB1, FUOM, NEURL1, CAPNS1, RIN3, NRBF2, TAF10, MXD1, EIF3F, CHST7, GSN, PLSCR1, CAT, RRAS, ZNF787, CHMP2A, PPID, YBX3, MYO9B, RPL5, SF1, HSPA8, IFITM3, DRAP1, ZFAND5, RCOR1, RACK1, XRN1, MOB1A, CHMP5, H1-10, FOSL2, NCOR2, TMEM140, MYADM, KLF11, PLEC, CITED2, METRNL, EHBP1L1, GIMAP5, PITPNM1, PLAC8, PSMB9, BTG2, HLA-DPA1, PRKACA, HERC6, RPL26, PLEK, STK32C, LYN, USP15, SMARCA2, PTEN, TRIM38, DNAJA1, WARS1, CXCR4, EIF4B, HSP90AA1, C5AR1, MS4A6A, ISG15, RTP4, RETN, ATP5F1E, AIM2, LEPROTL1, JDP2, GSK3A, WNK1, MT-ATP8, TAP1, NAMPT, GLRX5, FOXO1, CACYBP, CD86, HDGF, UBE2R2, MARCO, CCNL1, UBE2L6, VAMP8, KLF2, TAP2, RSAD2, BRI3, MT2A, RCSD1, POU2F2, ZMIZ1, C1QA, TLR2, STK24, OAS1, TRIM28, HLA-DQA1, IFI6, HLA-B, PLEKHM2, MKNK2, RASAL3, SLC25A6, FBXO6, IL1RN, PARP14, PTP4A2, TIMP1, TMSB10, BLOC1S1, NDUFA1, JAK2, CASP4, PTMA, S100A8, CD44, FPR1, SSBP4, RAB8A, NR1D2, MAPKAPK2, HSPD1, HLA-F, RBBP6, NDUFA11, ARHGAP25, DGAT1, ITGAX, NRGN, ARHGAP45, NOTCH2NLB, NDUFB2, MAP3K1, H1-4, TKT, DPEP2, VMO1, PIP4K2A, APOBEC3A, XAF1, CD63, INPP5D, TXNDC17, TESC, DENND5A, CASP1, RAC1, KLF3, TPPP3, LCP2, RTCB, CDC42EP2, APOL6, TIMP2, ADISSP, TOR1B, SNX18, IFIT5, NEDD8, ICAM3, LGALS3, S100A11, FCGR3B, ANKRD11, NFKBIZ, TSC22D3, DDX60L, BRD7, CBR1, TRAFD1, CDV3, RPL3, MSR1, IFI44L, NEDD9, JUND, MAP2K3, CLCF1, GRK6, ATP6V0E1, CD81, IQGAP1, SRSF9, KIAA0040, SEC61G, PITPNC1, PSMB10, DYNLL1, SSU72, CD302, CD40, VSIR, ARLN, BRD4, ETV6, MYO1G, IRF2, ZFP36, ZNF703, HSPA1A, GSTO1, CBX4, PABPC4, RPS19, HNRNPL, MAPK1, HNRNPDL, PARP9, SYTL1, COTL1, ALYREF, SNX6, MRPS18C, ANXA5, FYN, B2M, ARAP1, PPP1R15A, CSF1R, STAT2, TYMP, ID2, APOBEC3G, ATOX1, AFF4, GPX4, C1QB, DTX3L, SIPA1, SECTM1, AHSA1, GIMAP2, RRP12, NFKBIA, SNRPG, CTSH, ERGIC1, FMNL1, CDA, UBALD2, GIMAP8, RAB37, RARA, CSNK1G2, EFHD2, CDK2AP1, HERC5, PCBP2, SPATS2L, COX7A2, S100A6, ANKRD13D, FAM110A, FPR2, MIDN, MTHFD2, RPS3A, ATP6V1G1, MZT2B, APOL3, BEST1, CCR1, IRAK3, SLFN5, SAMD9L, RAB32, PNRC1, IFIT2, OASL, TMEM123, SIGLEC10, NCF1, UBL5, NACA, EIF3B, ECI1, BAZ1A, CAMK1, ARF6, GBP1, PLAAT4, IDS, DDX5, GNG5, FRAT1, MYL12A, RGS2, HLA-DMA, COX17, SRSF5, SAMD4A, CIRBP, EEF2, NDUFA12, PIEZO1, STAT1, CNIH4, HSP90AB1, ABHD17A, TGFBR2, ZFP36L2, ADGRE3, PHF19, GIMAP7, SLC31A2, ELF1, FLNA, PPP1R17, BIN2, PBX2, CD55, VIM, CEBPB, TLE4, ARRB2, DUSP1, MRPL17, GCH1, CUL3, USP18, DUS1L, PLBD1, PDIA3, TNF, BLVRA, CEBPD, TMBIM6, TRIOBP, PPM1K, IRF1, FKBP4, HES4, TIMM8B, MS4A4A, TMEM179B, PPP6R1, KLF6, NAGK, PREX1, GIMAP1, MAP2K2, IER5, DECR1, TRANK1, SAMSN1, NFATC1, PSMA5, TOB1, TMC6, UBC, DAPK1, SHKBP1, GAA, BACC1, CLEC12A, NOP53, SOX4, INSIG1, PSMA4, FAM107B, CARD16, HOOK2, TLR1, HSPE1, MT-CO1, SQOR, MAP7D1, LSM6, OAS2, NSMF, LAP3, FGL2, RXRA, BBC3, TGFB1, ANKRD22, DNAJC15, JUN, CALM2, CLIC1, HLA-DRB5, NT5C3A, ARL8A, PPP1R14B, UBE2M, GTF2B, TRIM21, NACC2, AMPD2, P2RX1, PLCB2, WAC, TRIM5, LYL1, TRAPPC10, SOD1, IRF9, C3AR1, SUN2, ARIH1, PSMB3, SERPINB9, HLA-DRB1, UBAC1, IGSF6, ARHGAP4, CIMAP1B, ITM2B, TTYH3, GIMAP4, RELB, TCIRG1, ATF3, ATP5MK, STK17B, EPSTI1, FAM120A, PABPN1, AGPAT3, ANP32B, TMEM176A, PSMB8, SAT1, IMPDH1, TRIM22, FOXP1, PHC2, GRN, FCGR2A, HSPH1, PAPSS2, ATG16L2, CTBP1, KLF10, RPL22L1, IFI16, MXD4, CCNI, BOD1L1, SEC14L1, ACP5, TMEM60, BCL2A1, CTSL, IFI35, STOM, NIN, ATF5, LMO2, TNFSF10, PSME1, ZDHHC1, RPL4, ATP2B1, OTUD1, HNRNPUL2, TMA7, EPN1, VAMP5, ICAM4, HLA-A, MYOF, NAIP, RNASEH2C, IRF7, VASP, GPI, GBP2, THAP11, MX1, CD244, PNPT1, CD74, LTA4H, TBC1D1, KLF4, DUSP6, DNM2, PSENEN, RNF213
Column: CTM2-15-e70552-s001.xlsx-Mono_c03_FCGR3A-Unnamed_0

Genes (255): CMTM7, H2AC6, SCML4, S1PR1, NUB1, PNRC1, RPL41, TMEM140, TAP1, OASL, TIPE2, TSC22D3, STAT1, LAP3, BTN3A2, UBE2L6, ASXL1, JUN, TRANK1, ST6GAL1, MYL12A, TNFRSF13C, EPSTI1, ELF1, MT-ND5, TUFM, LYN, TMEM123, ZNF296, RAN, VEGFB, SAMD9, MYD88, TMEM154, NAGK, HP1BP3, MX1, CD79B, TLE1, TRIM38, CXCR4, DUSP1, CSTB, RPS4Y1, BST2, SHISA5, PLAC8, CHPT1, CD180, BCL7A, IFIT3, CXXC5, SCIMP, MCL1, MRPL51, GNAS, RPS10-NUDT3, UBC, CASP4, FCHSD2, HERC5, RBM38, CHORDC1, MRPL17, H1-4, IFI35, DDX60L, RBM3, ABRACL, H1-10, ZFP36L2, KLF2, CLIC1, TRIM21, PPP1R15A, PCBP1, POLR2J3, BTLA, SOCS1, PALM2AKAP2, MT-CO1, KLF6, IFITM3, B2M, CD200, RPS26, CCND3, HNRNPDL, SELL, TRIM22, MT-ND3, PHF11, PSMB9, HNRNPF, CD164, LGALS9, HSH2D, S100A11, NFKBIA, OAS2, IFITM1, MT2A, MID1IP1, IER2, EIF1, CYB561A3, PLSCR1, DDX5, USP15, PLD4, CIRBP, H1-3, PNRC2, COX5A, CMPK2, ZBP1, CD48, LBH, HSP90AA1, CCR7, TNFRSF17, LY6E, SNRPG, CD81, NME4, PARP9, DYNLT1, SF1, IFIT2, SUB1, YBX3, CD69, CD2AP, MX2, RFTN1, NT5C3A, GBP1, BTG1, ITM2B, EPC1, IRF1, NOP10, RTCB, RSAD2, OAS1, DTX3L, HSPA8, CHI3L2, MMP17, TXNIP, GBP2, PSMB8, IFI44, PPM1K, TRIM69, HNRNPA0, EIF2AK2, SP110, ISG20, ZNFX1, PSMB10, SLC2A3, C14orf119, EIF5A, SSR3, UPF3A, PSME2, TENT5A, GNG5, XRN1, IFIT5, MKNK2, ERAP2, SLFN5, H3-3B, PRDX3, TNFAIP8, RHOB, CLEC2D, ARRDC2, WARS1, ARMH1, INPP1, MT-ATP8, FAM107B, CCR6, COTL1, MT-ATP6, STAP1, RPL22L1, GBP4, XAF1, IRF7, HSPH1, JUND, SP140, CD38, MAP2K2, P2RX5, IFI44L, BIRC3, JUNB, APOL6, OAS3, SRSF5, ENDOD1, IFIH1, CBR1, HERC6, TGFB1, CARD16, TNFSF10, IFI6, RNF213, PSMA2, KIAA0040, H4C3, SAMD9L, INO80E, UTRN, CLMB, FOS, JAK2, PNPT1, RIGI, IFIT1, LYSMD2, GPBP1, CORO7, STAT2, LNPEP, IFITM2, ID3, SIT1, ITGA4, IRF9, USP18, GNAI2, VAMP2, NMI, ISG15, RABGAP1L, PNP, DNAJA1, DYNLL1, DDX60, IFI30, ADAR, PHF21A, PARP14, DRAP1, RBX1, S100A9, IFI16, HLA-DRB5
Column: CTM2-15-e70552-s001.xlsx-B_c01_TCL1A-Unnamed_0

Paper: PMC12699144 (part 4 of 5)
